Paper: PMC9355329
Source: Rummagene, which extracts columns of genes from supplementary tables. Genes are given as human symbols even where the study used another organism, and not in the table's order.

Column: Table1.xlsx-Sheet_1-Unnamed_1
Caption: Click here for additional data file
Genes (168): ZNF630 RHD TCF3 TARS3 SPACA5 DOC2B GOLGA6L6 PTPRN2 RASA3 SLC9A1 RPS9 EIF3B HLA-DQA1 KDM3B LPA OR4C11 ARL17A POTEB ANKRD20A1 PRPF3 HLA-B ADCK5 CFHR3 ARHGAP39 NOMO3 ARSA CATSPERQ LOC391322 CADM2 HSF1 MROH1 MRPS21 SLC16A4 TERT RGS21 PRODH OR4K1 NPIPA7 CPT1B MUC4 C14orf180 SI NOMO1 CRYAA IL23R PCSK5 PYGM EPHA5 DDX46 TBCD DLGAP2 NEGR1 ABR DHRS3 COL19A1 SLC12A7 MAPT GPR146 LTA4H PTPN4 USP42 KIR2DL4 TSGA10IP CABIN1 EPHA7 PWWP2B USP48 PPP1R16A GNA11 OCLN TMEM50A ART5 NBPF12 DIABLO C1orf159 ANKRD30A KANSL1 GBA1 PPP2R3B HERC2 STMN3 CBFA2T3 MAD1L1 NOVA1 TLE2 TONSL KIAA1671 ADAP1 SMOC2 AP2A2 INTS5 HLA-C ALPP MAP4K2 BFAR TIMM22 AP5Z1 CELF5 GPER1 SMN1 OR2V1 COX19 PLCXD1 RNF213 MYADM ABCC6 TSPAN19 DPH7 OR4M2 FCGR3B NBEA PRKCG MRPS24 LMF1 PTK6 SBF1 LRRC37A NCAPH2 EEF1G SUN1 PLEKHM1 CALCRL STK32C UGT2B17 NSF HERPUD2 TMPRSS11E NXN PPP6R2 CDH19 ZNF146 GSTT2B GMEB2 NPIPA1 RPS15A DGCR2 DGCR6 COPG2 LCE3C KLF15 DOCK8 CHLSN DYNC2I1 SPMAP2 CFH MTA2 OR2T11 SGSM1 TNK2 CNTNAP3B GNA15 TFPI ANKRD24 GRIK4 SLC26A11 SLC6A19 POTEB2 CARD14 ATP13A2 MICA SSBP3 SHANK3 SPACA5B GALNS LRRC27 TTLL10 CSMD3 NOMO2

Column: Table1.xlsx-Sheet2-Unnamed_1
Caption: Click here for additional data file
Genes (110): GGTLC2 GGT1 NDUFV1 DEFB107A SPATA31D4 AMY2B BTNL8 FAM90A7 AMY2A OR4S2 USP17L15 OR4N2 DGCR6L USP17L24 TCF25 PLA1A TRAPPC9 ZNF705B CDC42BPB ZNF180 CHRNA7 PDIA4 TARS3 SPATA31A3 TLCD2 ADAMTS2 MRGPRX1 SLC12A7 ACOT1 NOS1AP ZNF229 POTEB2 TBCD COL4A1 LGI3 C5orf15 PRDM16 CTAGE4 CD5 SPAG11A USP17L8 DBNDD1 CENPO ASMT CFH FAM86B2 TPD52 USP18 USP17L10 DCAF5 AMY1C CRYGN ZNF705D SLC25A20 AKAP17A FNIP2 CYP4F2 RIMBP3B RIMBP3 OR4Q3 NUP107 PSMD14 MCF2L ESRRG OR2A1 WDR5 DOCK8 CFHR3 DMBT1 TDRD12 INPP5A SNTG2 TMEM177 GGTLC1 AMY1B PPARGC1A ERICH1 INO80D TERT SCGB3A1 ZNF658 LCE3C DGCR6 DEFB4B OR4M2 DEF8 UGT2B17 BRF1 ALG1L2 PLCXD1 ARHGEF5 TSPAN15 CTDP1 DDX51 KANSL1 CNTNAP3B OR4K2 CROCC FAM86B1 NBPF1 ARL17A CLPTM1L ENKUR ZNF705G PPP1R2 USP17L26 PKN3 GTF2IRD1 OR4C11 SPAG11B

Column: Table1.xlsx-Sheet2-Unnamed_5
Caption: Click here for additional data file
Genes (79): C2orf42 PTPN2 ADCK5 SENP5 POLE LRRC37A ITPKB POTEB PLCXD1 CRYAA ZNF611 SUGP2 ZKSCAN1 GTF3C5 PTP4A3 POTEG PPP1R2 LGALS9C DCUN1D4 ZFP37 KDM4A GOLGA8B ACTR6 ART5 NLRC3 ARL17A OR11H12 OR4N2 CHFR KLF13 CPZ OR4K5 BRD9 PTPRN2 OR4F17 PTPRF DNASE1 LPA COPG2 PLCH2 RXRA OR11H2 SKI ZNF705B CAP1 GPR78 SNX5 LOC391322 OR11H1 FAM90A7 WIPF2 OR4M2 TEX29 TBC1D3H OR4Q3 SMOC2 TBC1D3C HLA-A TBC1D3B ACOT1 NSF CACNA1H UGT2B28 LGALS9B POTEH POTEB2 POTEM GOLGA3 LDB1 DIP2C OR4F29 CAPS MMEL1 NPHP1 TBC1D3 SPDYE3 RPH3AL OR52N4 ARHGEF3

Column: Table1.xlsx-Sheet3-Unnamed_1
Caption: Click here for additional data file
Genes (80): RPS9 HLA-DRA OR2J2 POTEB2 CHLSN CNTNAP3B ATG4D CYP2E1 HLA-DRB5 PDXDC1 OPN1MW OPN1LW RAB40C OR4K2 GRK1 ESPNL FCGBP COL26A1 CFH POTEB POTEG OR4C11 CWH43 SULF1 TRARG1 STMN3 PIK3AP1 DAAM2 GALNT9 MIB2 HLA-DRB1 LPA MIGA2 SGCA SLC44A2 AMY2A PRKCZ DUSP11 PTPRF CAMK1D SAMD14 FCGR3B TNN RNF168 KIR2DL3 KANSL1 ITGA3 OR4K5 ALDH16A1 UXS1 AMY1C RNF213 SCLY OR4N2 GPR32 SNTG2 OR4Q3 SLC43A2 DPH7 FCGR3A MYH14 GSTM2 AMY1B TIPE1 GMEB2 FCGRT DEFB115 PARVB ARL17A ABR COPG2 FCGR2A NPHP4 NSF CFHR3 IFT22 VIPR2 CRAT WDR90 PEMT

Column: Table1.xlsx-Sheet3-Unnamed_4
Caption: Click here for additional data file
Genes (387): ATP6AP1 ZBTB33 OR4Q3 PGA3 DACH2 DOCK8 TSPAN7 PHKA2 CTPS1 DUSP9 GNAI1 REPS2 PDHA1 TAF1 HMGN5 OCLN P2RY10 NDUFA1 SLITRK4 CT47B1 ZNF75D ANTXRL SNX12 PPEF1 SSX1 GLOD5 ALG13 MECP2 ELF4 TARS3 TMSB15A TMSB4X AMELX CNKSR2 MAGEA11 ATP6AP2 LOC101059915 GAGE10 SHROOM2 DIAPH2 TRMT2B MMGT1 PWWP3B OTUD5 SMC1A HMGB3 CTAG1A BGN TLR8 USP17L26 TFE3 TMEM35A RPS6KA6 ARMCX4 POU3F4 RIPK1 STEEP1 CTPS2 SSX3 SPANXB1 PSG5 DDX3X CHRDL1 SSX7 GPR174 MAGEA9 GPR173 L1CAM PCCB ZNF275 FAM156A CLCN5 AWAT1 DGCR6 HLA-DRB1 MAGEH1 SPANXC LGALS9C OR4N2 MAGEB6 XG LAMP2 SEC61G DLG3 UBA1 DGAT2L6 CACNA1F WAS IQSEC2 ZNF157 MAGED4 POLA1 BCOR NXT2 CLCN4 TEX11 MCTS1 FOXP3 FAM9C PRRG1 MAGEA2 AMER1 NALF2 CETN2 ZFP37 GABRA3 KLHL4 FAM156B ZNF185 CXorf49B MAGEA6 MAGEB18 SUPT20HL2 HDAC6 SASH3 OPN1LW TXLNG HSD17B10 VBP1 ZNF280C SPANXN3 IL1RAPL1 C1GALT1C1 LDOC1 FAM47C IRS4 LRRC37A2 MAGEA9B NHSL2 SOWAHD TAB3 RENBP ARAF IRF4 CT45A2 KCNE5 SLC6A8 DMD TSC22D3 MAGIX FAAH2 ZNF449 SYAP1 DMBT1 GPRASP1 ARSL DUSP22 KDM6A CT47A12 NSF BTK PTCHD1 EDA RBBP7 RBM10 PLXNB3 EDA2R FOXO4 GPKOW MID1IP1 BCORL1 GAGE12D RBMX SLC6A14 GJB1 DOCK11 TSPYL2 USP9X COPG2 MAGED1 SPANXA1 CWH43 FUNDC2 FANCB LPAR4 WWC3 ARSD CXorf49 CFAP47 DMRTC1B G6PD TEX28 SH3BGRL TRARG1 FRMD7 COX7B GLRA2 CXCL5 USP51 SATL1 TCP11X2 FLNA IRAK1 ZNF711 OGT UPF3B MTM1 SLC25A53 LANCL3 SPANXD HEPH LRRC37A ARHGAP36 PNMA6A KIF4A PAGE1 CUL4B DRP2 STAG2 MAGEA1 ZNF41 PCDH11X ZFP92 TCEANC ARMCX5 PTK2 VCX CHIC1 HLA-DRB5 CDKL5 ITM2A TBL1X GAB3 PBDC1 TSR2 CTAG2 BCLAF3 CT55 MOSPD2 UBL4A CASK RXRA CLTRN SUV39H1 VSIG4 CYLC1 CT45A6 IDS ATP2B3 USP17L24 TLR7 XIAP CENPVL1 RHOXF2B DIPK2B NSDHL MAP3K15 SSX2B TREX2 COL4A5 UBE2A SYN1 SLC25A14 RPL36A-HNRNPH2 SLC9A7 KLHL15 GSPT2 GAGE2D MSL3 SSX2 GAGE2A SLC38A5 MAOA GABRQ STARD8 DCX HTR2C ANK3 ACOT9 NAP1L2 FAM199X KRABD4 RPL10 GYG2 OPN1MW SPIN2B ATP11C SUPT20HL1 OTC UTP14A TCP11X1 ZNF674 SSX5 MMEL1 MAMLD1 PRAMEF5 SPACA5 PRKX WDR13 PQBP1 MXRA5 SGMS1 INTS6L TRPC5 USP27X ZCCHC18 RHOXF2 SPANXN5 TENT5D XPNPEP2 LGALS9B APOOL SPACA5B HSFX1 ARMCX1 TMSB15B SERTM2 TMEM255A PDK3 SSR4 ARHGAP6 EIF2S3 AGTR2 ZMYM3 CCDC120 PNPLA4 PAGE4 TBC1D25 CHST7 TMEM185A GPR119 CXorf66 BRCC3 SH3KBP1 AIFM1 ARL17A TMEM114 GCNA FAM236A UBQLN2 NKAP TASL IGSF1 EOLA1 HLA-DQA1 POF1B ZIC3 TIMM8A RPL39 FTHL17 CT47A2 CENPI PAK3 NEXMIF ITGB2 CCNQ MSN ATP1B4 SSX4B MAGEE2 NXF2 ZFX CXorf51B CYTH4 HDX RTL4 ATRX AVPR2 IL1RAPL2 PAGE3 TIMM17B ACSL4 XAGE1A MID1 XAGE1B GK APOO RAP2C EGFL6 ZNF630 PORCN SLC25A43 NONO RAB33A ESX1 CYBB MED12 CLIC2 OR13H1 NXF2B ZDHHC9 ARMCX5-GPRASP2 MCF2 EFNB1 MAGEA8 FOXR2 NYX
